Paper: PMC13572754
Source: Rummagene, which extracts columns of genes from supplementary tables. Genes are given as human symbols even where the study used another organism, and not in the table's order.

Column: v1.xml-Table_4-Gene_target
Genes (7): TNFSF4, ITGAM, BLK, STAT4, TYK2, IL12A, IRF5

Column: mmc2.xlsx-Supplementary_Table_1-Unnamed_11
Genes (33): TNIP1, BLK, CDHR5, IL38, TNFAIP3, SPRED2, TNFSF4, EFCAB12, EN1, RP1, PTTG1, TYK2, ATXN2, STAT4, BANK1, ALPG, NEURL4, ALDH2, WDFY4, CLEC16A, ATG5, PPP1R3B, IRF5, FCGR2A, KAZN, UBE2L3, PPARGC1B, KCNA1, IL12A, IRF8, RSBN1, ITGAM, CD44

Column: mmc2.xlsx-Supplementary_Table_3-Unnamed_11
Genes (33): ALPG, HECTD4, PPP1R3B, EN1, TNFSF4, ATG5, IRF5, EFCAB12, TNFAIP3, NEURL4, TYK2, SPRED2, RSBN1, WDFY4, PPARGC1B, PTTG1, BANK1, FCGR2A, ATXN2, STAT4, IL12A, UBE2L3, BLK, CDHR5, RP1, IRF8, KAZN, KCNA1, CLEC16A, ITGAM, CD44, IL38, TNIP1

Column: mmc2.xlsx-Supplementary_Table_4-Unnamed_1
Genes (32): SLC35G5, ACAP1, XKR6, VPS29, ZPBP2, GSDMB, RNASEK, UBE2L3, RAVER1, HIBCH, SENP3, NEIL2, C4A, ORMDL3, DVL2, CENPL, DRD4, CCHCR1, TYK2, FAM167A, GPANK1, HLA-DMA, CTSB, C2, CLIC1, CCDC116, FDFT1, ALDH2, RASSF7, IKZF3, BLK, FBLN7

Column: mmc2.xlsx-Supplementary_Table_4-Unnamed_2
Genes (34): FDFT1, ALDH2, FAM167A, RASSF7, HLA-DMA, RAVER1, NEIL2, C2, GSDMB, XKR6, RNASEK, DRD4, HLA-C, CCHCR1, VPS29, PSMB9, UBE2L3, CTSB, ORMDL3, ACAP1, CCDC116, SENP3, CLIC1, CENPL, DVL2, FBLN7, SLC35G5, IKZF3, HIBCH, ZPBP2, C4A, BLK, GPANK1, TYK2

Column: mmc2.xlsx-Supplementary_Table_8-Supplementary_Table_8_Therapeutic_annotation_of_prioritized_SLE-associated_genes
Genes (8): CLEC16A, TNFSF4, FCGR2A, IRF8, STAT4, CLIC1, ITGAM, IL12A

Column: mmc2.xlsx-Supplementary_Table_9-Unnamed_2; mmc2.xlsx-Supplementary_Table_12-Unnamed_1
Genes (24): ALPG, TYK2, BLK, ATG5, BANK1, CLEC16A, CD44, SPRED2, IRF5, TNFSF4, STAT4, IRF8, CDHR5, KCNA1, PPARGC1B, IL38, HECTD4, UBE2L3, RSBN1, TNFAIP3, EN1, PTTG1, FCGR2A, ITGAM

Column: mmc2.xlsx-Supplementary_Table_11-Unnamed_2
Genes (11): TNFSF4, CD44, PTTG1, UBE2L3, TYK2, KCNA1, PPARGC1B, BLK, SPRED2, HECTD4, ATG5
